Gene lists read by software from the paper's tables and supplementary files (Rummagene). Names were converted to human gene symbols, whatever the organism studied; row order is not kept.

Genes (19): APH1B, FGFR2, GJB2, LPIN2, MEFV, MYD88, NCSTN, NLRC4, NLRP12, NLRP3, NOD2, OCRL, OTULIN, POFUT1, PSEN1, PSENEN, PSTPIP1, TNF, WDR1
Column: 41598_2022_Article_11910.nxml--Gene
Caption: The Table **1**  Summary of the genes involved in HSAPH1BDEFB103DEFB4FGFR2GJB2IL-12Rb1LPIN2MEFVMYD88NCSTNNLRC4NLRP12NLRP3NOD2OCRL1OTULINPOFUT1PSEN1PSENENPSTPIP1TNFWDR1

Paper: PMC9120068
